Paper: PMC11942560
Gene lists read by software from the paper's tables and supplementary files (Rummagene). Names were converted to human gene symbols, whatever the organism studied; row order is not kept.

Column: genes-16-00272.nxml-Table_3-Category
Genes (7): THRB PKM HK1 PPARA PRKAA1 PPARGC1A HK2
